Gene lists read by software from the paper's tables and supplementary files (Rummagene). Names were converted to human gene symbols, whatever the organism studied; row order is not kept.

Genes (766): AAR2 ABCA9 ABCB6 ACTA2 ADARB2 ADGRD1 ADGRG3 ADGRG5 ADGRG6 ADHFE1 ADK ADM ADRA1B AFF2 AGTR2 AHR AIF1 AIF1L AK3 AK5 AKAP4 AKAP8L ALDH3A1 ALDH5A1 ALOX15B AMIGO2 AMMECR1L AMOTL2 ANGPT2 ANGPTL4 ANKDD1A ANKRD22 ANKRD24 ANKS1A ANXA4 AP1M1 AP3B2 AP3M2 APBA3 APOA1 APOF AQP10 ARG1 ARHGAP25 ARHGEF1 ARHGEF33 ARID3B ARID3C ARL9 ARMCX2 ARMCX3 ASPH ATP1B2 ATP23 ATP8B2 AVP AVPR2 B3GALNT2 B3GALT2 B3GNT6 BACH1 BAD BAG4 BAX BBS4 BCL2A1 BCL6 BDKRB2 BEGAIN BEND4 BEND6 BFAR BGN BHLHE40 BICDL1 BID BLNK BMP10 BNIP1 BPGM BRINP2 BTBD3 BTD BTG2 C11orf91 C17orf75 C1GALT1 C1QTNF7 C22orf39 C2orf66 C5orf15 C6orf163 C8orf48 CA10 CA2 CA6 CABLES2 CADM2 CALCRL CALR3 CAMK1G CASP8 CASR CATIP CAVIN2 CBLC CBLN4 CCBE1 CCDC107 CCDC124 CCDC38 CCDC40 CCDC71 CCDC80 CCDC89 CCK CCN2 CCNL2 CD180 CD19 CD1D CD28 CD53 CD8A CDC42EP5 CELF5 CEND1 CEP128 CEP15 CFAP299 CFAP90 CFAP91 CGNL1 CGRRF1 CHAC1 CHAT CHCHD10 CHD7 CHRDL1 CIMIP4 CISH CIZ1 CLDN8 CLPP CNNM3 CNOT9 CNPY3 CNTLN COL28A1 COL4A5 COL5A2 COPS7B CPA5 CPNE6 CPT1A CREB5 CRHBP CRYBB2 CTNND2 CUX2 CXADR CXXC5 CYB561D2 CYB5D2 CYB5R3 CYBB CYP26B1 CYRIA DACH1 DCAF5 DCBLD2 DCLRE1C DDC DDIT4L DDX17 DDX4 DDX56 DENND1C DENND4B DGKH DGKZ DHRS3 DIAPH2 DKK1 DKK2 DLG2 DLL3 DMKN DNAJB5 DNAJB8 DOCK1 DPH6 DRC10 DRP2 DSCAM DTX3 DUSP4 DYRK3 EAF1 EBF1 ECSIT ECT2L EDN1 EDN3 EFEMP1 EFNA1 EFNA3 EFNA4 EFNB1 EFNB2 EGF EGLN3 EHD1 EIF2AK1 ELF3 ELL3 ELOVL3 EMCN EMILIN1 ENO1 ENPP6 EPB41L3 EPB41L5 ERICH3 ESM1 EXD1 F2R FADS2 FAM171A2 FAM181B FAM185A FAM78B FAM89B FBLN1 FBN2 FBXO48 FCRL4 FCRL6 FER1L6 FGF17 FGF23 FGF8 FHIP1A FOLR1 FOXP1 FOXP2 FOXP4 FRMD8 FSCN1 FSTL5 GABRE GADD45GIP1 GALNT14 GAREM1 GARIN1B GATA3 GCHFR GDAP1 GDF1 GDPGP1 GEMIN4 GGT7 GHRL GIPC1 GKN1 GLB1L GLP2R GLRA2 GNG11 GNRH1 GPHB5 GPM6A GPR107 GPR132 GPR137C GPR141 GPR143 GPR176 GPR18 GPRC5B GPRIN3 GRB10 GRHL3 GRTP1 GUCD1 GUCY2C GYPC GZMK H2BC21 HAPLN1 HAS2 HAUS5 HDDC3 HDGFL1 HEATR3 HEPH HEPHL1 HIF3A HIGD1B HLA-DRA HMGA1 HOXA13 HOXD4 HRG HROB HSBP1 HSPB1 HSPB3 HTR7 HYAL3 HYCC1 HYI ICAM5 ID1 ID4 IFNE IFT22 IFT27 IGFBP3 IGFBP4 IGFBP5 IGSF1 IGSF8 IL22 IL33 INHBE INKA1 INO80C INSC INSL3 INSRR INSYN1 IRX3 ITGA7 ITGB8 ITIH2 ITM2A IVD JUP KATNAL2 KATNB1 KBTBD13 KBTBD6 KCNA1 KCNH5 KCNK12 KCNK16 KCNK3 KCNK9 KCNQ4 KCTD1 KCTD2 KCTD5 KEAP1 KIF14 KIF1A KIF24 KIRREL2 KLF12 KLHDC8B KLHL25 KSR2 LAMA2 LAMC1 LARGE1 LARS2 LAT LAX1 LBX1 LDB1 LDB3 LDLRAP1 LEMD2 LENEP LGI3 LIN28B LINGO2 LMOD1 LONRF3 LOXL3 LPAR2 LPAR3 LPAR6 LPCAT2 LRFN5 LRP3 LRP4 LRPAP1 LRRC41 LRRC74A LRRN4 LSMEM2 LTC4S LUZP2 LYPD6 LYZ MAFF MAK MAMSTR MAN1C1 MAP3K12 MAP7D2 MARCHF3 MC4R MCFD2 MCU MDM2 MEIS2 MGMT MID1IP1 MLANA MLKL MMP14 MMP2 MOB1B MOB3B MOG MORN5 MPC1 MPG MPLKIP MPND MPP1 MPP7 MRI1 MROH2A MRPL1 MRPL2 MRPL36 MRPS12 MRPS34 MSMB MTHFR MXD3 MXD4 MYB MYBPC3 MYH7 MYT1L NAA11 NADSYN1 NAGPA NCAM1 NCF1 NCOR2 NDUFB7 NELL1 NELL2 NES NFXL1 NGF NKIRAS2 NKX1-1 NKX2-3 NNAT NOTCH2 NPHS2 NPY5R NQO1 NR1I3 NR5A2 NRTN NSL1 NTN4 NTRK3 NUDT18 NXPE3 OGDHL OLFML2A OR13G1 OR52E4 OSBPL3 OSBPL8 OSTM1 OTUB2 OTULIN OXT P2RY12 P2RY6 P3H2 PALM PANX2 PAPPA PARVB PATE2 PCNX2 PCYT1A PDE6D PDGFD PDGFRA PDLIM4 PDYN PDZK1IP1 PER2 PEX14 PGAP3 PGLS PHKA1 PHYKPL PID1 PIGA PIK3CG PITPNC1 PIWIL4 PLAC8L1 PLAT PLAU PLEKHG3 PLK2 PLN PLTP PLXNC1 PMEL PNKD PNRC1 PODNL1 POF1B POFUT2 POU2AF3 PPIC PPP1R1C PPP1R3G PRDM15 PRKAG2 PRKAR2A PRKD1 PRKG2 PRORP PROX2 PRRX1 PRRX2 PRSS12 PSD3 PSPN PTCHD1 PTGIS PTK2 PURB PWWP3B PXDC1 PXDN PYM1 RAB11B RAB17 RABGGTA RAD9B RALGAPA1 RARA RASA3 RASGEF1C RBFA RBIS RBKS RBM14 RBM19 RDH14 RFLNB RFTN2 RGS4 RGS9BP RHBDD1 RHOBTB1 RHOG RHOV RIMKLB RIMS3 RIPK1 RIPK3 RIPOR2 RIT1 RNASE12 RNASEH2A RNF128 RNF144B RORA RPS27 RPUSD1 RRS1 RSPO3 RUNX1 S100A12 SACK1B SATB2 SAXO2 SCGB2A1 SCN4A SCN4B SCO2 SCP2D1 SDC3 SEC24A SELENON SEMA4C SEMA5A SEMA6D SERINC2 SERPINB7 SERPINB8 SERPINI1 SERPINI2 SERTAD2 SEZ6L SF3A2 SFMBT2 SGCB SGCD SIM1 SLC16A12 SLC25A24 SLC25A46 SLC26A8 SLC35F6 SLC38A12 SLC5A4 SLC5A5 SLIT1 SMARCA1 SMOX SMPD1 SNPH SNRPB SNX15 SNX33 SOBP SOHLH1 SP140 SPACA9 SPAG7 SPATA3 SPATA31G1 SPATA6 SPATA6L SPINK6 SPMAP2 SPMIP7 SPNS3 SPON1 SPP1 SPRED2 SRGAP1 SRM SRPX2 ST14 ST7 STAB1 STAB2 STC1 STK17B STN1 STPG1 SULF1 SUMF1 SVBP SYCE3 SYMPK SYT16 SYT2 TACR3 TAL1 TBC1D4 TBC1D8 TBCCD1 TBCK TBX20 TCF7L2 TCHP TEAD1 TECTA TEKTL1 THEM5 TIPE3 TLDC2 TMED1 TMEM156 TMEM170A TMEM196 TMEM201 TMEM256 TMEM260 TMEM267 TMEM270 TMEM38B TMPRSS11A TNP1 TNS2 TNS3 TOMM70 TOR1AIP1 TP53I11 TPM2 TRAF3IP3 TRAF5 TREM2 TRIM21 TRMT1 TRPV2 TRPV5 TRPV6 TSC2 TSHZ2 TSPYL2 TSSK2 TSSK6 TTBK1 TTC12 TTC27 TTC9B TTLL8 TUB TUBGCP2 TUT4 TXNDC11 TXNDC12 UBA2 UBA7 UBE2E2 UBE3C UNKL USP42 USP43 USP51 USP54 VAC14 VAT1L VCPKMT VHL VPS13A VPS33A VSNL1 VSTM4 VWA3A VXN WDR27 WDR35 WDR55 WFDC13 WIPF3 YBX2 ZBTB40 ZFP30 ZFYVE16 ZKSCAN4 ZNF112 ZNF197 ZNF200 ZNF250 ZNF292 ZNF365 ZNF385D ZNF449 ZNF549 ZNF574 ZNF585A ZNF630 ZNF648 ZNF786 ZNF787 ZSCAN21 ZSCAN23 ZSCAN29 ZSCAN30 ZSCAN31 ZSWIM2 ZSWIM4 ZSWIM5 ZSWIM7
Column: 1471-2164-13-370-S14.xls-COC_only-A2ML1
Caption: the COC and 4,388 in the embryos, while 7,822 appeared in both (Additional file **14**)  Additional file 14Unique GS list from COC and embryos array data. Excel file containing unique GS from microarray data with genes only found in COC, embryos and both  Click here for file

Paper: PMC3468353
